Paper: PMC7428235
Source: Rummagene, which extracts columns of genes from supplementary tables. Genes are given as human symbols even where the study used another organism, and not in the table's order.

Column: rsos200931.nxml--mother_ID
Caption: of ICC, 30 of which had sufficient data to estimate the duration of carriage (**table 2**)  All cases of infant corpse carrying by ID with associated variables. Only those with included = Y used in statistical analysesAPMBBIMDLFIFLIFOGAGMMLOLMDJNKDVANPIPLKONSSWTGSA
Genes (13): AR, THPO, ZHX2, FN1, TG, MB, FLII, GLI1, TNIP1, SLC4A1, BCL2L11, EDAR, PPP1R3A

Column: rsos200931.nxml--carrier_ID
Genes (12): CFI, TNIP1, MB, FLII, THPO, BCL2L11, EDAR, AR, PPP1R3A, TG, ERMN, SLC4A1
